Source: Rummagene, which extracts columns of genes from supplementary tables. Genes are given as human symbols even where the study used another organism, and not in the table's order.

Genes (29): ARHGEF4, BCO2, BMP15, BMPR1B, BRCA2, CSN1S1, DGAT1, FBXL3, GDF9, HOXD1, IQGAP3, IRF2BP2, KCNN3, KRT36, KRT72, KRT74, LEMD3, MSRB3, MSTN, NRIP1, NSMAF, PDGFD, RXFP2, TARBP1, TBXT, TSHR, VRTN, XYLB, ZFAT
Column: skac383_suppl_supplementary_table_s9.xlsx-Table_S9-Table_S9_SNPs_associated_with_economic_traits_reported_by_previous_studies
Caption: accuracy of GWAS and GS studies. A total of 209 SNPs from 48 studies (**Table S9**)  Click here for additional data file

Paper: PMC9833038
